Paper: PMC11703156
Gene lists read by software from the paper's tables and supplementary files (Rummagene). Names were converted to human gene symbols, whatever the organism studied; row order is not kept.

Column: media-2.pdf-1-CD44
Genes (37): CD53, CD59, CD5L, CD6, CD69, CD7, CD74, CD79A, CD79B, CD80, CD82, CD83, CD86, CD8A, CD8B, CD9, CD99, CDKN1A, CDKN1C, CENPF, CETP, CFLAR, CFP, CH25H, CHMP1B, CLDN5, CLEC10A, CLEC4C, CLEC9A, CMC1, CNN1, COL1A1, COL1A2, COL3A1, COL4A1, COL4A2, COL6A1

Column: media-2.pdf-1-CD209
Genes (37): CD22, CD226, CD244, CD248, CD27, CD274, CD276, CD28, CD34, CD36, CD37, CD38, CD3D, CD3E, CD3G, CD4, CD40, CD40LG, CD44, CD5, CD5L, CD6, CD68, CD69, CD7, CD70, CD74, CD79A, CD79B, CD80, CD83, CD86, CD8A, CD8B, CD9, CDH1, CDH2

Column: media-2.pdf-3-NFKB1
Genes (5): NFKBIA, NFKBIZ, NLRP3, NR4A1, NR4A2

Column: media-2.pdf-3-IRF1
Genes (5): IRF3, IRF4, IRF5, IRF7, IRF8

Column: media-4.pdf-0-MARCKS
Genes (6): CD37, CD8B, ICOS, LMO2, PDCD1, SELL

Column: media-4.pdf-0-MARCKSL1
Genes (9): AIM2, CCL3L3, CCR7, CD28, CTLA4, MEF2B, PDCD1, PRF1, TCL1A

Column: media-4.pdf-0-CD80
Genes (11): CCL4, CMC1, CTLA4, CXCL13, FCER2, ICOS, IL10, KLF2, MKI67, RGS13, TIGIT

Column: media-4.pdf-0-TRAF1
Genes (10): AICDA, CCL4L2, CXCR6, DUSP4, GZMK, HAVCR2, KLRF1, TCF7, TOP2A, TOX

Column: media-4.pdf-0-RELB
Genes (8): BCL6, CD244, GZMA, LAG3, LEF1, TNFSF9, TOX2, XCL1

Column: media-4.pdf-0-BIRC2
Genes (7): CCL4L2, GNLY, GZMB, ICA1, TIGIT, TNF, XCL2

Column: media-4.pdf-0-BIRC3
Genes (7): CCL5, CD160, CXCL13, FCGR3A, GZMK, IFNG, TOX2

Column: media-4.pdf-0-ENO3
Genes (6): CD200, DUSP4, ENTPD1, KLRG1, TNFSF9, TYROBP

Column: media-4.pdf-0-LAMP3
Genes (5): BTLA, CD226, CD28, LAYN, TNF
